Source: Rummagene, which extracts columns of genes from supplementary tables. Genes are given as human symbols even where the study used another organism, and not in the table's order.

Genes (13): IL10, CCL3, IL13, IFNA1, CXCL1, CCL2, IL2, IL5, IL3, IL6, IL4, CCL4, CCL5
Column: ppat.1008506.s001.docx-0-Unnamed_0
Caption: **S1 Table**  Adult male mice were gonadectomized and implanted with either testosterone (gdx + T) or placebo (gdx) containing capsules, and then inoculated with a sub-lethal dose of ma2009 H1N1 IAV or were mock infected.At 0, 3, 9, or 14 dpi (n = 8-11/treatment/time-point), lung tissue was collected and homogenized, and cell free supernatants were used to quantify pulmonary concentrations of 24 cytokines and chemokines. Data are presented as the mean +/- SEM from 2 independent experiments (n = 8-11/treatment/timepoint) and significant differences between treatment groups for each timepoint are bolded and denoted by asterisks (*P < 0.05).(DOCX)  Click here for additional data file

Paper: PMC7373319
